Source: Rummagene, which extracts columns of genes from supplementary tables. Genes are given as human symbols even where the study used another organism, and not in the table's order.

Genes (10): ADAMTS17, AKAP13, CSNK1G1, DYM, LDLRAD4, MYO5A, PELI2, PRKCA, RFX7, ZNF780B
Column: 41598_2024_54113_MOESM1_ESM.pdf-9-UBL3

Paper: PMC10881972
